Gene lists read by software from the paper's tables and supplementary files (Rummagene). Names were converted to human gene symbols, whatever the organism studied; row order is not kept.

Genes (530): AAK1, ABL1, ABL2, ACVR1, ACVR1B, ACVR1C, ACVR2B, ACVRL1, ADCK1, ADCK2, ADCK5, ADK, AK1, AK2, AK5, AKT1, AKT2, AKT3, ALDH18A1, ALK, AMHR2, ARAF, ATM, AURKB, AXL, BAIAP2, BCKDK, BCR, BLK, BMP2K, BMPR1A, BMPR1B, BMPR2, BMX, BRAF, BRD2, BRD3, BRD4, BRDT, BRSK1, BRSK2, BTK, BUB1, BUB1B, CAMK1, CAMK1D, CAMK1G, CAMK2A, CAMK2B, CAMK2D, CAMK2G, CAMK4, CAMKK1, CAMKK2, CARD11, CASK, CCT2, CDADC1, CDC42BPB, CDC7, CDK10, CDK13, CDK16, CDK18, CDK2, CDK4, CDK5, CDK5R1, CDK6, CDK7, CDK8, CDK9, CDKL1, CDKL2, CDKL3, CERK, CERT1, CHEK1, CHEK2, CHKA, CHKB, CHUK, CIB2, CILK1, CIT, CKB, CKM, CKMT2, CKS1B, CKS2, CLK2, CLK3, CLK4, COASY, COQ8A, COQ8B, CPNE3, CRIM1, CRKL, CSF1R, CSK, CSNK1A1, CSNK1D, CSNK1E, CSNK1G1, CSNK1G2, CSNK1G3, CSNK2A1, CSNK2A2, CSNK2B, DAPK1, DAPK2, DAPK3, DCK, DDR1, DDR2, DGKA, DGKB, DGKE, DGKG, DGKQ, DGKZ, DGUOK, DLG1, DTYMK, DYRK1A, DYRK1B, DYRK3, DYRK4, EEF2K, EFNA2, EFNA3, EFNA4, EFNA5, EFNB3, EGFR, EIF2AK1, EIF2AK3, EIF2AK4, ELP1, EPHA1, EPHA2, EPHA3, EPHA4, EPHA5, EPHA6, EPHA7, EPHA8, EPHB1, EPHB2, EPHB3, EPHB4, EPHB6, ERBB2, ERBB3, ERBB4, ERCC3, ERN1, ERN2, ETNK2, EXOSC10, FASTK, FCSK, FES, FGFR1, FGFR2, FGFR3, FGFR4, FGR, FLT1, FLT3, FLT4, FN3K, FRK, FYN, GAK, GALK1, GALK2, GCK, GK2, GNE, GOLGA5, GRK1, GRK2, GRK3, GSK3B, GUCY2C, GUCY2F, GUK1, HASPIN, HAVCR2, HCK, HIPK1, HIPK2, HIPK3, HK1, HK2, HK3, HSPB8, HUNK, HUS1, IGF1R, IGF2R, IKBKB, IKBKE, IKBKG, ILK, INSR, INSRR, IP6K1, IRAK1, IRAK2, IRAK3, IRAK4, ITK, ITPK1, ITPKA, ITPKB, ITPKC, JAK1, JAK2, JAK3, KDR, KHK, KIT, LATS1, LATS2, LCK, LCMT2, LGMN, LIMK1, LMBR1, LMTK1, LRRK1, LTK, LYN, MAK, MAP2K1, MAP2K2, MAP2K3, MAP2K4, MAP2K5, MAP2K6, MAP2K7, MAP3K1, MAP3K10, MAP3K11, MAP3K12, MAP3K13, MAP3K14, MAP3K2, MAP3K3, MAP3K4, MAP3K5, MAP3K6, MAP3K7, MAP3K9, MAP4K1, MAP4K2, MAP4K4, MAP4K5, MAPK1, MAPK10, MAPK11, MAPK12, MAPK13, MAPK14, MAPK3, MAPK4, MAPK6, MAPK7, MAPK8, MAPK9, MAPKAPK2, MAPKAPK5, MARK1, MARK2, MARK3, MARK4, MAST2, MASTL, MATK, MELK, MERTK, MET, MKNK1, MKNK2, MOS, MPP1, MPP2, MPP3, MPP4, MST1R, MUSK, MVK, MYLK, NAGK, NCK1, NCK2, NDRG1, NEK1, NEK11, NEK2, NEK3, NEK4, NEK6, NEK7, NEK8, NEK9, NLK, NME1, NME2, NME3, NME4, NME5, NME6, NME7, NME8, NRK, NRP2, NTRK1, NTRK2, NTRK3, PACSIN1, PAK1, PAK2, PAK3, PAK4, PAK5, PAK6, PALS1, PANK1, PANK2, PANK3, PANK4, PAPSS1, PAPSS2, PASK, PBK, PCK1, PDGFRA, PDGFRB, PDGFRL, PDK2, PDK3, PDK4, PDPK1, PDXK, PEG3, PFKFB1, PFKFB2, PFKFB3, PFKL, PFKM, PFKP, PGK1, PGK2, PHKA1, PHKA2, PHKB, PHKG2, PI4K2A, PI4K2B, PI4KB, PIK3C2A, PIK3C2G, PIK3C3, PIK3CA, PIK3CB, PIK3CD, PIK3CG, PIK3R2, PIK3R3, PIK3R4, PIKFYVE, PIM1, PIM2, PIM3, PINK1, PIP4K2B, PIP5K1B, PIP5K1C, PIP5KL1, PKLR, PKM, PKN1, PKN2, PKN3, PLK1, PLK2, PLK3, PLK4, PMVK, PNCK, PNKP, PODXL, PRKAA2, PRKAB1, PRKAB2, PRKACA, PRKACB, PRKAG1, PRKAG3, PRKAR1A, PRKAR1B, PRKAR2A, PRKAR2B, PRKCA, PRKCD, PRKCE, PRKCH, PRKCI, PRKCQ, PRKCSH, PRKCZ, PRKD3, PRKDC, PRKG1, PRKG2, PRKX, PRP4K, PRPS1, PRPS2, PTK2, PTK2B, PTK6, PTK7, PXK, RAF1, RBKS, RELN, RET, RFK, RIOK1, RIOK2, RIOK3, RIPK1, RIPK2, RIPK3, RNASEL, ROCK1, ROCK2, ROR1, ROR2, ROS1, RPS6KA1, RPS6KA2, RPS6KA3, RPS6KA4, RPS6KA5, RPS6KA6, RPS6KB1, RPS6KB2, RPS6KL1, RYK, SCYL1, SEPHS1, SEPHS2, SGK1, SGK2, SGK3, SIK2, SNRK, SPHK1, SPHK2, SRC, SRMS, SRP72, SRPK1, SRPK2, SRPK3, STC1, STK10, STK11, STK16, STK17B, STK24, STK25, STK3, STK31, STK32A, STK32B, STK32C, STK38, STK38L, STK39, STK4, SYK, TBK1, TEC, TEK, TESK1, TESK2, TEX14, TGFBR1, TGFBR2, TGFBR3, TIE1, TJP2, TK1, TK2, TLE2, TLK1, TLK2, TNK1, TNK2, TPK1, TRIB1, TRIB2, TRIM24, TRIM28, TRIM33, TRPM6, TRPM7, TSKS, TTK, TTN, TXK, TYK2, TYRO3, UHMK1, ULK1, ULK2, VRK1, VRK2, VRK3, WEE1, WHR1, WNK1, ZAP70
Column: supp_gad.333617.119_Supplemental_Table_S1.xlsx-z-score_sorting-GeneSymbol
Caption: Supplemental Material

Genes (536): AAK1, ABL1, ABL2, ACVR1, ACVR1B, ACVR1C, ACVR2B, ACVRL1, ADCK1, ADCK2, ADCK5, ADK, AK1, AK2, AK5, AKT1, AKT2, AKT3, ALDH18A1, ALK, AMHR2, ARAF, ATM, AURKB, AXL, BAIAP2, BCKDK, BCR, BLK, BMP2K, BMPR1A, BMPR1B, BMPR2, BMX, BRAF, BRD2, BRD3, BRD4, BRDT, BRSK1, BRSK2, BTK, BUB1, BUB1B, CAMK1, CAMK1D, CAMK1G, CAMK2A, CAMK2B, CAMK2D, CAMK2G, CAMK4, CAMKK1, CAMKK2, CARD11, CASK, CCT2, CDADC1, CDC42BPB, CDC7, CDK10, CDK13, CDK14, CDK16, CDK17, CDK18, CDK2, CDK20, CDK4, CDK5, CDK5R1, CDK6, CDK7, CDK8, CDK9, CDKL1, CDKL2, CDKL3, CERK, CERT1, CHEK1, CHEK2, CHKA, CHKB, CHUK, CIB2, CILK1, CIT, CKB, CKM, CKMT2, CKS1B, CKS2, CLK2, CLK3, CLK4, COASY, COQ8A, COQ8B, CPNE3, CRIM1, CRKL, CSF1R, CSK, CSNK1A1, CSNK1D, CSNK1E, CSNK1G1, CSNK1G2, CSNK1G3, CSNK2A1, CSNK2A2, CSNK2B, DAPK1, DAPK2, DAPK3, DCK, DDR1, DDR2, DGKA, DGKB, DGKE, DGKG, DGKQ, DGKZ, DGUOK, DLG1, DTYMK, DYRK1A, DYRK1B, DYRK3, DYRK4, EEF2K, EFNA2, EFNA3, EFNA4, EFNA5, EFNB3, EGFR, EIF2AK1, EIF2AK3, EIF2AK4, ELP1, EPHA1, EPHA2, EPHA3, EPHA4, EPHA5, EPHA6, EPHA7, EPHA8, EPHB1, EPHB2, EPHB3, EPHB4, EPHB6, ERBB2, ERBB3, ERBB4, ERCC3, ERN1, ERN2, ETNK2, EXOSC10, FASTK, FCSK, FES, FGFR1, FGFR2, FGFR3, FGFR4, FGR, FLT1, FLT3, FLT4, FN3K, FRK, FYN, GAK, GALK1, GALK2, GCK, GK2, GNE, GOLGA5, GRK1, GRK2, GRK3, GSK3B, GUCY2C, GUCY2F, GUK1, HASPIN, HAVCR2, HCK, HIPK1, HIPK2, HIPK3, HK1, HK2, HK3, HSPB8, HUNK, HUS1, IGF1R, IGF2R, IKBKB, IKBKE, IKBKG, ILK, INSR, INSRR, IP6K1, IRAK1, IRAK2, IRAK3, IRAK4, ITK, ITPK1, ITPKA, ITPKB, ITPKC, JAK1, JAK2, JAK3, KDR, KHK, KIT, LATS1, LATS2, LCK, LCMT2, LGMN, LIMK1, LMBR1, LMTK1, LRRK1, LTK, LYN, MAK, MAP2K1, MAP2K2, MAP2K3, MAP2K4, MAP2K5, MAP2K6, MAP2K7, MAP3K1, MAP3K10, MAP3K11, MAP3K12, MAP3K13, MAP3K14, MAP3K2, MAP3K3, MAP3K4, MAP3K5, MAP3K6, MAP3K7, MAP3K9, MAP4K1, MAP4K2, MAP4K4, MAP4K5, MAPK1, MAPK10, MAPK11, MAPK12, MAPK13, MAPK14, MAPK3, MAPK4, MAPK6, MAPK7, MAPK8, MAPK9, MAPKAPK2, MAPKAPK5, MARK1, MARK2, MARK3, MARK4, MAST2, MASTL, MATK, MELK, MERTK, MET, MKNK1, MKNK2, MOS, MPP1, MPP2, MPP3, MPP4, MST1R, MTOR, MUSK, MVK, MYLK, NAGK, NCK1, NCK2, NDRG1, NEK1, NEK11, NEK2, NEK3, NEK4, NEK6, NEK7, NEK8, NEK9, NLK, NME1, NME2, NME3, NME4, NME5, NME6, NME7, NME8, NRK, NRP2, NTRK1, NTRK2, NTRK3, PACSIN1, PAK1, PAK2, PAK3, PAK4, PAK5, PAK6, PALS1, PANK1, PANK2, PANK3, PANK4, PAPSS1, PAPSS2, PASK, PBK, PCK1, PDGFRA, PDGFRB, PDGFRL, PDK2, PDK3, PDK4, PDPK1, PDXK, PEG3, PFKFB1, PFKFB2, PFKFB3, PFKL, PFKM, PFKP, PGK1, PGK2, PHKA1, PHKA2, PHKB, PHKG2, PI4K2A, PI4K2B, PI4KB, PIK3C2A, PIK3C2G, PIK3C3, PIK3CA, PIK3CB, PIK3CD, PIK3CG, PIK3R2, PIK3R3, PIK3R4, PIKFYVE, PIM1, PIM2, PIM3, PINK1, PIP4K2B, PIP4K2C, PIP5K1B, PIP5K1C, PIP5KL1, PKLR, PKM, PKN1, PKN2, PKN3, PLK1, PLK2, PLK3, PLK4, PMVK, PNCK, PNKP, PODXL, PRKAA2, PRKAB1, PRKAB2, PRKACA, PRKACB, PRKAG1, PRKAG3, PRKAR1A, PRKAR1B, PRKAR2A, PRKAR2B, PRKCA, PRKCD, PRKCE, PRKCH, PRKCI, PRKCQ, PRKCSH, PRKCZ, PRKD3, PRKDC, PRKG1, PRKG2, PRKX, PRP4K, PRPS1, PRPS2, PTK2, PTK2B, PTK6, PTK7, PXK, RAF1, RBKS, RELN, RET, RFK, RIOK1, RIOK2, RIOK3, RIPK1, RIPK2, RIPK3, RNASEL, ROCK1, ROCK2, ROR1, ROR2, ROS1, RPS6KA1, RPS6KA2, RPS6KA3, RPS6KA4, RPS6KA5, RPS6KA6, RPS6KB1, RPS6KB2, RPS6KL1, RYK, SCYL1, SEPHS1, SEPHS2, SGK1, SGK2, SGK3, SIK2, SNRK, SPHK1, SPHK2, SRC, SRMS, SRP72, SRPK1, SRPK2, SRPK3, STC1, STK10, STK11, STK16, STK17B, STK24, STK25, STK3, STK31, STK32A, STK32B, STK32C, STK38, STK38L, STK39, STK4, SYK, TBK1, TEC, TEK, TESK1, TESK2, TEX14, TGFBR1, TGFBR2, TGFBR3, TIE1, TJP2, TK1, TK2, TLE2, TLK1, TLK2, TNK1, TNK2, TPK1, TRIB1, TRIB2, TRIM24, TRIM28, TRIM33, TRPM6, TRPM7, TSKS, TSSK6, TTK, TTN, TXK, TYK2, TYRO3, UHMK1, ULK1, ULK2, VRK1, VRK2, VRK3, WEE1, WHR1, WNK1, ZAP70
Column: supp_gad.333617.119_Supplemental_Table_S1.xlsx-siRNA_Library-Unnamed_5
Caption: Supplemental Material

Paper: PMC7111262
